Paper: PMC11290463
Source: Rummagene, which extracts columns of genes from supplementary tables. Genes are given as human symbols even where the study used another organism, and not in the table's order.

Column: NIHMS2007169-supplement-Supplementary_Table_1.xlsx-Supplementary_Table_1-Supplementary_Table_1_Showing_list_of_genes_used_in_heat_map
Genes (47): ACAA1 ACADM ACAT2 ACOX1 ACSL1 ACSL5 ADSL ALAD APEX1 CPT1A CRAT CRYZ DECR1 DHCR24 ELOVL5 EPHX1 ETFDH FASN FH GABARAPL1 GLUL GPD2 GRHPR HADH HADHB HCCS HIBCH HMGCL HMGCS1 HPGD HSD17B10 HSP90AA1 IDH1 IDI1 METAP1 MGLL NCAPH2 ODC1 PDHA1 PSME1 PTS RDH11 RETSAT S100A10 SMS SUCLG2 UBE2L6
